Paper: PMC6281187
Gene lists read by software from the paper's tables and supplementary files (Rummagene). Names were converted to human gene symbols, whatever the organism studied; row order is not kept.

Column: pone.0207346.s003.xlsx-Sheet1-Gene_symbol
Caption: pattern in both weeks while 6 genes showed opposing expression pattern (Fig 1 and **S2 Table**)  Comparison of DE genes from cranial portion of P. major muscles of chickens affected with Wooden Breast Disease at week 2 and 3 of age.(XLSX)  Click here for additional data file
Genes (518): ALDH1L2 CDIP1 PTGS2 FBLN7 LMOD3 THY1 POLR3K S100A6 TNPO3 NDUFB10 COL8A1 OLFM2 SNX27 CTDNEP1 EIF1 RNF41 DNAJB2 ARHGEF11 SESN3 GSTA3 GSN COMP CIDEA ATP5F1B LIPG IGLL1 ASB4 ARHGAP40 DGCR6L SRL C1S MAP7D1 ITGBL1 SGCA VPS4A ERI3 HIGD2A TUBA4B ANTKMT IFIT5 TMUB1 ADAMTSL2 RAB5B SYNGR2 ATG9A SCAMP3 ATG9B MSRB1 PTPN6 RGS2 NDUFS7 TMEM68 UFD1 NFKBIZ PDGFD RNF123 PPFIBP2 NMRK2 IK ACP5 ARRDC1 CCL26 FDPS CRB2 LBP SYNGR3 MGST1 RP2 FHL1 AP1B1 OCM2 C7 DCTN2 ANXA1 ZMAT5 CD74 MRPL9 KLHDC4 SYNGR1 AZIN1 CSTA TUBB6 ABCF3 SDHAF2 MXRA5 EFCC1 LLGL2 ALS2 OSGIN1 ECSIT ADSL TRIM54 MCRS1 BANF1 OBSL1 GJB2 SESN1 EPN3 ATXN7L3 NEGR1 CSF1R SSTR2 SUOX HSPB8 ASNS KANK1 FHIP1B COL14A1 RPS26 BMPER CHURC1 SLC39A10 TUBA3E ORAI2 EIF3D H4C2 HOMER3 RPS29 POPDC2 IDH2 GJD2 HSPB2 SH3BGRL DAG1 EXOC3L1 F13A1 LPL ABCF2 GSTM2 HSPBP1 EVPL SORT1 STIM1 AQP1 MRPS14 SLC37A2 ENPP2 GK MRPL54 RPS3 HSD17B10 PSMC5 UCHL1 ABI3BP MANF FKBP1B PGRMC1 FXYD6 LSAMP SRSF5 USP2 MGP SYNC ALDOB MRPL12 FHL5 VCP PHKG1 RAB3A EGR1 MRPL15 ATP5F1D TBC1D16 ABCB8 ALDOC ASS1 FNTB COL6A3 KLF4 LSM1 LHPP MAP3K1 GFPT2 FASTK MPEG1 PSMB4 RPLP0 ENAH LAPTM5 PLPP7 HSDL1 THBS1 RPL10A SLC25A30 ASIC1 CFH CRKL ARSB ITGB2 OSBPL5 NRGN SLC7A5 ANK1 OSBP2 SNTB1 FGL2 SLC25A25 CIT GLIPR2 CSF1 SLC25A36 THAP7 SNTA1 SBK2 FZD2 SDK1 MCRIP1 YIPF7 SLC6A6 SHISA4 MLST8 TENT5B OTUB1 HOPX FARP2 RBM8A ENTPD1 ITGB5 SUSD1 FOS PIK3C2B MCAM NOCT CKMT2 MYOZ2 MRPL17 HERPUD1 POP5 MFGE8 FKBP8 AEBP1 MRPL16 INPP5K KIAA1671 RBP7 NDUFB6 ACTC1 TP63 LDLRAD4 RGCC ITGA7 NDUFB4 ASB2 CSRP3 RPS5 ANKRD1 MAN2A2 NDUFA13 FCER2 YARS1 FAP MID1IP1 KLF5 TMEM208 MYO18B PHGDH LMOD2 LSP1 MRPL2 COL12A1 GNPAT FGFRL1 CAPN1 DCTN6 LRRC20 G0S2 SERPINF2 SLC25A44 SEMA3D CHAC1 NDUFV1 CD44 CD99 ZDHHC9 CLU CORO6 CCDC80 NDUFB9 AGMAT BTBD2 ECI1 MICAL1 RDH5 CRELD1 MAPKAPK3 RET PDGFRA MYH7B AMPD1 UBE2S ABCB6 RNASET2 CPXM1 SLC20A1 DCAF8 RPL36 FLII SEMA7A TNC RNF121 TUBA1C C1QA PINLYP MTMR14 PFKFB1 ZNF628 PDP1 TMOD4 BDH2 PIN4 CILP MYO9B ANKRD2 SLMAP PIK3R6 INPP5D SYPL2 RACK1 FNDC1 SC5D HARS1 FABP4 ARSH UBL4A PCBD2 MAPRE3 RPL15 KLC4 PLIN1 TNFRSF1A BBS5 RPL19 FAU EMP1 SERPINE2 FGFBP1 IL2RG AQP4 FASTKD4 NDUFA6 ATF3 KRTCAP2 TF AK1 RAPGEF4 RRAD LY86 KLHL18 WNT5B PLEKHG1 ARHGAP35 CDH15 NMT1 POSTN TUBA4A LONRF3 CA2 STK17A CALML3 FARSB SVEP1 GRHPR MPI SFN DUSP1 GCAT PTBP1 SMIM12 LAMTOR2 TMEM123 COX5B ADAMTS15 COLEC12 MVD RGS14 HSD17B12 TRIM55 DKK3 RRP7A MYLK2 HSPB7 ATP6V1G3 MYBPC3 CEBPA CS FN1 PLTP MGAT5B BRK1 PLEKHM2 RPS17 NDUFS8 RPL3L C3AR1 CNTFR LGALS1 PPDPF SPP1 DNASE2B ATP10A CCDC124 TARBP2 IQGAP2 SLC40A1 DOHH ABCA1 CNR1 THRSP WSB1 SDC4 ACLY ZNFX1 CNN1 RPL28 SLC25A11 OGDH CD48 SMPX STOM NAPA LRRC17 SERPINB5 CPEB2 PIK3CB RAD23A PPP3CC TST KIF5C PPP1CA SLC6A8 NR2F6 PIN1 XIRP1 MAP1S SAT2 NR4A1 C3 VCAN C1QTNF2 RFXANK MYO1F MRPL24 NDUFS5 ATP5MC2 CACNA1S JUND CHRNA9 KEAP1 BAALC R3HDM4 NIBAN2 KY HIBADH PGM2L1 XPR1 TGFBI CDKN1A SVBP C1R PHKA1 NELL2 NDUFA2 ANAPC16 TMEM167B RPS28 MYBPC1 ADAMTS2 CCN1 TMBIM6 HHATL EME2 RASSF2 SLC39A1 TRIM29 LINGO1 POLR2E CNTN1 C1QC ABHD17A MAFA CIAO1 ABHD12 SRPK3 ANKRD44 TOMM40L ANXA2 CD36 CCDC97 OAT RPL23A MRPS12 MYBPH SPI1 ATP1B1 TPT1 NPL C1QB NTMT1 FMOD LCP1 NADK CCN2 KLHL34 GAMT IFI30 NPM3 STAT5B PPA1 CHGB UCP3 COQ9 MAF1 STUB1 MB BCL6 SCD ANKRD9 PER2

Column: pone.0207346.s005.xlsx-Sheet1-Upstream_Regulator
Caption: functions in IPA revealed several significant biological molecules predicted to be activated (Z-scores ≥2) (**S4 Table**)  Upstream regulators predicted to be activated by IPA in the pectoral muscles of chickens affected with Wooden Breast Disease at week 3 of age.(XLSX)  Click here for additional data file
Genes (85): F3 TNF PRL IL15 SMAD4 MYD88 IRS1 IGF2 IL1B YAP1 F2 RAF1 SPI1 TBK1 KDM5A GLI1 CREBBP SMAD3 CSF1 PPARG TNFSF11 ATF2 MYB CSF3 GHRL ESR1 IGF1 IGF2BP1 TGFB3 PDGFB CD44 JUN POU2F2 F7 AR MAP3K1 MTPN CEBPA CD40LG NCOA2 CEBPD IKBKG NFATC2 IL4 FGF10 SP1 PRKCE HRG RICTOR RUNX2 C3 ELK1 ESR2 PRKCA EDN1 TLR3 DNMT3A STAT3 IL6 EP300 FLT1 OSM HIF1A EGF TGFB1 IFNG AGER IL13 AGT BMP4 GPER1 MAPK8 RELA CHUK IL18 CSF2 FN1 TGFB2 C5 PAF1 FGF2 BMP2 IL10RA RETN CXCL12

Column: pone.0207346.s006.xlsx-Sheet1-Upstream_Regulator
Caption: molecules predicted to be activated (Z-scores ≥2) (S4 Table) or inhibited (Z-scores ≤ -2) (**S5 Table**)  Upstream regulators predicted to be inhibited by IPA in the pectoral muscles of chickens affected with Wooden Breast Disease at week 3 of age.(XLSX)  Click here for additional data file
Genes (22): TFRC CAT ITCH VCAN ALDH1A2 MACROH2A1 CBX5 KLF3 NCOR1 SFTPA1 TP73 ACOX1 GFI1 INSR CR1L MYC MYCN JAG2 NEUROG1 ZNF106 IRF4 RB1
